Paper: PMC2266713
Source: Rummagene, which extracts columns of genes from supplementary tables. Genes are given as human symbols even where the study used another organism, and not in the table's order.

Column: 1471-2148-8-19.nxml--Protein-coding_gene
Caption: hsp70 genes and the locale of residence of their proteins as shown in Table **8**  Human hsp70 genes: Expression modality and location of their proteinsHSPA8HSPA2HSPA1A and HSPA1BHSPA1LHSPA6HSPA5HSPA9BSTCHHSPA14HSPA4HSPA4LHSPH1HYOU1HSPA12AHSPA12B
Genes (6): HSPA4L HSPA2 HSPH1 HSPA5 HSPA13 HSPA12B

Column: 1471-2148-8-19.nxml--Gene
Genes (14): HYOU1 HSPA8 HSPA9 HSPA6 HSPA4L HSPA12B HSPH1 HSPA13 HSPA12A HSPA14 HSPA1L HSPA5 HSPA2 HSPA4
